Source: Rummagene, which extracts columns of genes from supplementary tables. Genes are given as human symbols even where the study used another organism, and not in the table's order.

Genes (7): CYP4V2, EYS, MLC1, NAMPT, PRPH2, RPGR, USH2A
Column: 40942_2025_Article_706.nxml-Table_3-Unnamed_0

Genes (5): CYP4V2, EYS, PRPH2, RPGR, USH2A
Column: 40942_2025_706_MOESM1_ESM.docx-3-Unnamed_0

Paper: PMC12288356
